Paper: PMC9110584
Gene lists read by software from the paper's tables and supplementary files (Rummagene). Names were converted to human gene symbols, whatever the organism studied; row order is not kept.

Column: 12672_2022_492_MOESM1_ESM.csv--Name
Caption: groups (healthy vs. ovarian cancer) were significantly different according to the PCA plot (Fig. **1**)  Additional file 1. The differentially expressed genes were identified in three cohort studies by a meta-analysis
Genes (2256): A4GNT, AADAC, AAGAB, AAMP, AASS, ABCA5, ABCA6, ABCA8, ABCC2, ABCD1, ABLIM3, ABR, ACSL1, ACTL7A, ACTR10, ACVR1, ACVR2B, ADAM8, ADAMTS3, ADAP1, ADCY8, ADCYAP1R1, ADGRF1, ADGRF5, ADH1C, ADH5, ADISSP, ADPRH, ADRB2, AFAP1, AFG3L2, AFM, AGBL2, AGGF1, AGMAT, AGPAT2, AGRP, AGTPBP1, AGTR1, AHCY, AHNAK2, AICDA, AJAP1, AKAP12, AKT1, AKT3, ALAD, ALDH18A1, ALDH1A1, ALDH1A3, ALDH3A2, ALDH3B2, ALDH8A1, ALDH9A1, ALG13, ALG9, ALOX15, ALX3, AMIGO2, AMN, AMPD3, ANAPC15, ANG, ANGPT2, ANKMY1, ANKMY2, ANKRA2, ANKRD11, ANO2, ANO3, ANOS1, ANPEP, ANXA1, ANXA3, ANXA4, ANXA5, ANXA9, AOC2, AOX1, AP1B1, AP1M2, AP3S1, AP5M1, APLNR, APOA1, APOC1, APOE, APOL1, APOL5, APOLD1, APPBP2, APRT, AQP6, AQP9, ARAP3, ARCN1, AREG, ARF6, ARFGAP2, ARHGAP10, ARHGAP35, ARHGAP44, ARHGEF10, ARHGEF28, ARL4C, ARL6IP4, ARMC6, ARMC8, ARMCX1, ARMCX3, ARNT, ARNT2, ARPC1B, ARRB1, ASB9, ASF1B, ASIC4, ASPHD1, ASPM, ASRGL1, ASS1, ASTN1, ATAD2, ATF3, ATG13, ATG14, ATG4B, ATG9A, ATP10D, ATP13A1, ATP1A2, ATP1B2, ATP2C1, ATP2C2, ATP5F1B, ATP5F1E, ATP5MC2, ATP5MC3, ATP5ME, ATP6V0A4, ATP6V0B, ATP6V0E2, ATP6V1B1, ATP6V1B2, ATP6V1D, ATP7B, ATP8B4, ATRNL1, ATXN10, AUH, AUP1, AURKA, AVPI1, AXL, AZGP1, AZI2, B2M, B3GALT2, B4GALT2, B4GALT5, BAAT, BACE2, BAIAP3, BAMBI, BARD1, BBS4, BBX, BCAM, BCAP31, BCAR3, BCAT1, BCHE, BCL11A, BCL2L11, BCL9, BCOR, BDH1, BDH2, BDKRB1, BEAN1, BEX1, BEX4, BFAR, BICC1, BICD2, BICRAL, BIK, BIN1, BIRC3, BIRC5, BLM, BLTP1, BLVRA, BLVRB, BMAL1, BMP2, BMP4, BMP8B, BNC1, BNC2, BNIP1, BNIP2, BNIP3L, BORA, BRCA2, BRME1, BSPRY, BST1, BST2, BTG3, BTN2A1, BTN3A2, BTN3A3, BUB1B, BUD23, BYSL, BZW2, C11orf58, C11orf71, C14orf132, C19orf53, C1S, C1orf116, C1orf21, C1orf56, C21orf91, C2orf42, C3orf52, C6orf120, CA11, CA2, CA3, CA7, CA8, CACNA1B, CACNA1D, CACNA1H, CACNB1, CACNB2, CACNB3, CAD, CADPS2, CALB2, CAMK2G, CAMKK2, CAMP, CAMSAP1, CAND2, CAPG, CAPN2, CAPN5, CAPN9, CAPNS1, CAPRIN2, CAPZA2, CARMIL1, CASP1, CASP4, CAST, CAV1, CAV2, CBL, CBLC, CCDC170, CCDC28A, CCDC68, CCDC69, CCDC85B, CCDC93, CCL11, CCL8, CCN5, CCNA1, CCND1, CCND2, CCNE1, CCNG1, CCR9, CCT5, CD1D, CD1E, CD200, CD24, CD2BP2, CD34, CD47, CD69, CD93, CDC20, CDC25B, CDC42EP3, CDC42EP4, CDC50B, CDC7, CDCA3, CDCA4, CDCA8, CDH11, CDH18, CDH5, CDK1, CDK16, CDK2AP2, CDKL2, CDKN2A, CDR2L, CEACAM1, CEACAM4, CEACAM5, CEACAM7, CEBPA, CEBPG, CEL, CELA3A, CELF2, CELSR2, CEMIP2, CENPA, CENPE, CENPF, CENPU, CEP135, CEP170B, CEP290, CEP55, CEP72, CEP85, CEP97, CERK, CES3, CFAP45, CFD, CFH, CFHR2, CFI, CHCHD2, CHD1L, CHD4, CHD7, CHD9, CHGB, CHI3L1, CHIA, CHKA, CHODL, CHP2, CHRDL1, CHST15, CKAP5, CKB, CKM, CKS1B, CKS2, CLBA1, CLDN1, CLDN10, CLDN16, CLDN3, CLDN4, CLDN6, CLDN7, CLDN9, CLDND1, CLEC10A, CLEC4M, CLEC5A, CLIC3, CLIP1, CLIP4, CLK4, CLN3, CLU, CMTM6, CMTR1, CNIH1, CNKSR1, CNNM2, CNNM4, COA1, COASY, COL15A1, COL18A1, COL19A1, COL1A1, COL4A5, COL6A3, COL9A1, COLGALT2, COMP, COPS4, COPS7B, CORIN, CORO1B, CORO2B, COTL1, COX5B, COX6A1, COX6B1, COX6C, COX8A, CP, CPB1, CPE, CPNE1, CPQ, CPVL, CRABP1, CRABP2, CRBN, CREBBP, CREBL2, CRELD1, CRELD2, CRIP2, CRISP1, CRISP3, CRLF1, CRTAC1, CRTAP, CRTC3, CRYAA, CRYBA1, CRYBB2, CRYL1, CRYM, CRYZ, CRYZL1, CSGALNACT1, CSGALNACT2, CSNK1E, CSNK2A1, CSNK2A2, CSPG4, CST4, CSTA, CTBP2, CTNNAL1, CTNNBIP1, CTNND2, CTPS2, CTR9, CTSD, CTSL, CTSO, CUEDC1, CUL7, CX3CL1, CXCL13, CXCL6, CXCR2, CXCR4, CXCR5, CYB561, CYB5R4, CYBA, CYBB, CYBRD1, CYC1, CYFIP1, CYLD, CYP26A1, CYP2C19, CYP39A1, CYP3A43, CYTIP, DAAM1, DACH1, DAG1, DAPK1, DBNDD1, DCAF7, DCBLD2, DCLK1, DCLRE1B, DCTD, DCTPP1, DCUN1D4, DDAH1, DDAH2, DDB2, DDO, DDR2, DDRGK1, DDX11, DDX31, DDX39A, DDX42, DDX54, DECR1, DECR2, DEFA6, DEFB1, DENND4A, DENND4B, DENND4C, DENND5B, DEPP1, DGAT1, DGKD, DHCR7, DHFR, DHPS, DHRS11, DICER1, DIO1, DIO2, DIP2A, DIPK1A, DIRAS2, DIRAS3, DLG3, DLK2, DLL3, DLX5, DLX6, DMD, DMPK, DNA2, DNAH2, DNAI4, DNAJA3, DNAJA4, DNAJB14, DNAJB2, DNAJB4, DNAJB9, DNAJC13, DNAJC24, DNASE2, DNASE2B, DNM2, DNMT1, DNMT3B, DOC2B, DOCK2, DOCK4, DOLPP1, DOP1A, DPEP2, DPH2, DPM3, DPP3, DPP8, DPYSL2, DSC2, DSC3, DSCC1, DSN1, DTL, DTNA, DTWD1, DTX3, DTYMK, DUS1L, DUSP10, DUSP2, DUSP5, DUT, DYM, DYNC1H1, DYNC1I2, DYNC1LI2, DYNC2LI1, DZIP1, E2F1, E2F5, E2F8, ECE1, ECE2, ECI2, ECPAS, ECSIT, EDN2, EEF1D, EEIG1, EFEMP1, EFHC1, EFHC2, EFNA1, EGFL7, EHF, EHMT2, EID1, EIF3F, EIF3K, EIF4EBP2, EIF4G1, EIF6, EIPR1, ELANE, ELAVL3, ELAVL4, ELF3, ELK4, ELMO3, ELN, ELOVL6, EML2, EMP2, EMP3, ENDOD1, ENOPH1, ENOSF1, ENOX1, ENTPD1, ENTPD5, EOGT, EPB41L3, EPB42, EPCAM, EPHA1, EPHA2, EPHA4, EPHB4, EPHX2, EPPK1, EPS15, EPS8, EPYC, ERBB3, ERC2, ERCC5, ESD, ESM1, ESPN, ESR1, ESRP1, ETNPPL, ETS2, ETV4, ETV6, EVI2A, EVPL, EVX1, EXO1, EXOC1, EXOSC4, EXPH5, EYA2, EZH2, EZR, F11R, F5, FABP6, FABP7, FAF1, FAM107A, FAM114A1, FAM120A, FAM13B, FAM171A1, FAM174B, FAM193B, FAM234B, FAM32A, FAM53B, FAM8A1, FAM90A1, FANCG, FANCI, FARP1, FARS2, FAS, FASN, FASTK, FAT1, FBL, FBN1, FBP1, FBXL2, FBXL4, FBXL5, FBXL7, FBXO3, FBXO34, FBXO46, FBXW7, FCAR, FCF1, FCGR1A, FCHO1, FCHSD2, FCN1, FCN3, FDXR, FECH, FEM1B, FER, FERMT2, FEZ2, FGF1, FGF13, FGF18, FGF2, FGF4, FGF9, FGFR2, FIG4, FILIP1L, FIS1, FKBP10, FKBP11, FKBPL, FLCN, FLNC, FLOT1, FLRT3, FLT1, FOLH1, FOLR1, FOLR3, FOSL2, FOXA2, FOXE1, FOXI1, FOXJ1, FOXL2, FOXM1, FOXN1, FOXN2, FOXN3, FRMD1, FRY, FSTL1, FTCD, FTO, FURIN, FUT1, FXR1, FYCO1, FZD10, FZD3, FZD7, G0S2, GABARAPL1, GABARAPL2, GABBR2, GABRB1, GABRR1, GALC, GALK2, GALNT1, GALNT10, GALNT3, GALNT6, GALR3, GAREM1, GAST, GATA3, GATA4, GATA6, GBA3, GCA, GCHFR, GCK, GCNT1, GEMIN8, GET1, GFER, GFUS, GGTLC1, GHR, GID8, GINS1, GINS4, GIPC1, GIPC2, GJA1, GJA4, GJB1, GLB1L2, GLDC, GLIPR1, GLS, GLT8D2, GLUD1, GMEB2, GMIP, GMPR, GMPR2, GNAI1, GNAT2, GNE, GNG11, GNG12, GNG3, GNMT, GNPAT, GOLGA2, GOLM1, GOSR1, GOT1, GPAA1, GPALPP1, GPD2, GPI, GPM6B, GPNMB, GPR137B, GPR15, GPR157, GPR161, GPR173, GPR19, GPR21, GPR27, GPR88, GPRASP1, GPSM2, GPX4, GRHL2, GRIN2B, GRK5, GRK6, GRM5, GRTP1, GSAP, GSDMD, GSDME, GSK3A, GSPT2, GSTA4, GSTM3, GSTT4, GTF2IRD1, GTPBP3, GTSE1, GUCA1A, GUCA2B, GUCY1A2, GUCY2F, GULP1, GYPB, H1-0, H1-10, H1-2, H1-3, H1-4, H2AC25, H2AC6, H2AC8, H2BC12, H2BC14, H2BC21, H2BC5, H3-3A, H3C6, H3C7, H4C5, H4C8, HACD1, HACL2, HADH, HAO1, HAPLN1, HARS2, HAS1, HAVCR1, HBD, HBP1, HCFC2, HDAC11, HDAC7, HDDC2, HEBP1, HEG1, HEXB, HEY2, HGF, HGFAC, HHAT, HIF3A, HILPDA, HIP1, HIP1R, HIPK2, HJURP, HLCS, HLF, HMG20A, HMGA1, HMGB3, HMMR, HNRNPDL, HOMER2, HOOK2, HOXA1, HOXB3, HOXB5, HOXB6, HOXB7, HOXB9, HOXC6, HOXD1, HPF1, HPR, HPS5, HPS6, HPSE, HRG, HRH1, HRK, HSD11B1, HSD17B11, HSD17B3, HSD17B6, HSDL2, HSP90B1, HSPA2, HSPB3, HSPBP1, HTR2C, HTR3A, HTR3B, HTRA1, HYAL4, HYOU1, ID1, ID2, IDH2, IDH3B, IDO1, IER2, IER5, IFI16, IFI27, IFIT2, IFNA5, IFNGR1, IGBP1, IGF1, IGF2BP2, IGFBP1, IGFBP6, IGFBP7, IGSF6, IL12A, IL15, IL17B, IL18, IL18R1, IL1A, IL1R1, IL1RAP, IL23A, IL36RN, IL37, IL6ST, IL7, ILRUN, INAVA, INCENP, INHBA, INHBB, INPP1, INPP5B, INPP5J, INPPL1, INSIG2, INTS5, IQSEC3, IRAK3, IRF2, IRF3, IRF7, ISCU, ISG15, ISOC1, ISOC2, IST1, ITGA1, ITGA9, ITGB8, ITM2C, ITPK1, IZUMO4, JADE1, JADE2, JAG1, JAG2, JAK2, JAK3, JCAD, JOSD1, JPH2, JUN, JUP, KAT2B, KAZALD1, KAZN, KBTBD11, KBTBD2, KCNA4, KCNC1, KCNE5, KCNH2, KCNJ10, KCNJ6, KCNJ8, KCNK1, KCNMB3, KCNN3, KCNN4, KCNV1, KCTD9, KDM1A, KDM4B, KDM4D, KDSR, KEAP1, KERA, KHDC1L, KIAA0319, KIF14, KIF15, KIF18B, KIF1A, KIF20A, KIF20B, KIF26B, KIF2C, KIF4A, KIFAP3, KISS1, KLF10, KLF11, KLF12, KLF13, KLF4, KLF8, KLHL24, KLHL25, KLHL4, KLK10, KLK11, KLK12, KLK5, KLK6, KLK7, KLK8, KNL1, KNTC1, KPTN, KRABD4, KREMEN2, KRI1, KRT14, KRT16, KRT23, KRT35, KRT4, KRT5, KRT7, KRT8, KRT84, KTN1, L1CAM, LAGE3, LAMA2, LAMA4, LAMA5, LAMB1, LAMC1, LAMC3, LANCL1, LAPTM4B, LCK, LCN2, LCT, LEPROT, LEPROTL1, LFNG, LGALS2, LGALS3BP, LGALS8, LGR5, LGSN, LHFPL6, LHX1, LHX2, LHX6, LIAS, LIG1, LIMA1, LIPA, LIPG, LLGL2, LMBRD1, LMNB1, LOC728392, LPAR1, LPAR3, LPCAT1, LRCH4, LRIG2, LRP8, LRRC15, LRRC2, LRRC37A2, LRRC41, LRRC8D, LRRC8E, LRRFIP1, LRRK1, LRRN2, LSG1, LSM14B, LSM2, LTBP1, LTBR, LUC7L, LXN, LY96, LYPD1, LYRM4, LYRM9, LYZL6, MAF, MAGEA11, MAGEA12, MAGEC1, MAGEF1, MAGEH1, MAGEL2, MAL, MAN1A1, MAN2A1, MANBA, MAOA, MAP2K6, MAP3K10, MAP3K20, MAP3K5, MAP3K8, MAP4K1, MAPK12, MAPK13, MAPRE2, MARCO, MARF1, MATCAP2, MATN3, MB, MBIP, MC2R, MC4R, MCAM, MCM2, MCM7, MDK, ME1, ME2, MECOM, MECR, MEGF6, MEGF9, MEIS1, MEIS2, MELK, MEOX1, MET, MFAP2, MFGE8, MFHAS1, MFNG, MGAM, MGAT3, MGAT4A, MGAT4C, MGLL, MGST2, MIA2, MICA, MIIP, MIS18A, MKI67, MKS1, MLF2, MLYCD, MMP11, MMP12, MMP13, MMP26, MMP27, MMP28, MMP7, MMRN2, MOB3B, MORC4, MORF4L1, MOSPD2, MOSPD3, MPHOSPH10, MPHOSPH6, MPHOSPH8, MPZL2, MREG, MRPL12, MRPL42, MRPL48, MRPS27, MS4A4A, MSMO1, MSX1, MT4, MTARC1, MTHFD2, MTMR9, MTUS1, MTUS2, MUC1, MUC16, MUC4, MX2, MYB, MYBL2, MYCL, MYCN, MYL11, MYO9B, MYOM2, NAA38, NABP1, NACA2, NACC2, NAGA, NALF1, NALF2, NAMPT, NAP1L2, NAP1L3, NAT2, NAT9, NAV3, NAXD, NBEA, NBEAL2, NCALD, NCAPD2, NCAPD3, NCAPH, NCF1, NCF2, NCOA4, NCR3, NDC1, NDN, NDNF, NDOR1, NDST4, NDUFA13, NDUFA9, NDUFB11, NECAB3, NECTIN1, NEDD4, NEDD4L, NEFH, NEK2, NEK7, NELFCD, NEMF, NET1, NFASC, NFATC3, NFE2L1, NFKB1, NHERF2, NHLRC2, NHP2, NIBAN1, NID2, NKAIN1, NKRF, NKX3-2, NLGN1, NLRP3, NMBR, NME7, NMRK1, NMRK2, NOAZFP, NOL10, NOL9, NONO, NOTCH1, NOX4, NPAP1, NPAS2, NPEPPS, NPIPB15, NPR1, NPR2, NPR3, NPRL2, NPTX2, NPY, NPY1R, NR0B1, NR2F1, NR2F2, NR4A1, NR5A2, NRIP3, NRXN3, NSA2, NSMAF, NT5E, NTAN1, NTF3, NUCB2, NUCLEOLIN, NUDT15, NUP210, NUSAP1, NXN, NXPE3, NXT1, NYNRIN, OAS2, OAT, OCA2, OCEL1, OGDHL, OGFRL1, OIP5, OLFML1, OPCML, OPLAH, OPN1SW, OPRL1, OR11A1, OR1F1, OR1G1, OR7A17, OR7C2, OR7E24, ORAI3, ORC1, OSBP2, OSBPL1A, OSTM1, OVOL1, OVOL2, OXLD1, OXT, P2RX6, P2RY2, P2RY6, P3H4, P4HTM, PAFAH1B3, PALMD, PAPPA, PAPSS1, PAPSS2, PARL, PARP1, PARP12, PARP8, PARVA, PASK, PAX2, PAX4, PAX8, PBRM1, PBX3, PCBD1, PCBP4, PCDH1, PCDHB8, PCDHGA1, PCLAF, PCOLCE2, PCSK5, PCYT2, PDCD11, PDCD2, PDE10A, PDE1A, PDE3A, PDE4A, PDE6A, PDE6B, PDE6G, PDE7B, PDGFC, PDGFD, PDHA1, PDHA2, PDIA2, PDIA4, PDPN, PDSS2, PDYN, PEAK1, PEG10, PEG3, PEMT, PEX11A, PFKFB4, PFKM, PGAP4, PGD, PGGHG, PGLS, PGR, PGRMC2, PHACTR2, PHC2, PHC3, PHEX, PHGDH, PHKB, PHOX2A, PHOX2B, PHYHIP, PI15, PI3, PI4KA, PID1, PIGH, PIGN, PIK3C2A, PIK3CD, PIK3R3, PIM2, PIMREG, PIP4K2A, PIP5K1B, PIPOX, PITPNC1, PITPNM1, PJA2, PKD2, PKIG, PKMYT1, PKP3, PLA1A, PLA2G2E, PLA2G4A, PLAG1, PLAGL1, PLAGL2, PLAU, PLCG1, PLCG2, PLCL1, PLEC, PLEKHB2, PLEKHF1, PLEKHG6, PLIN2, PLK1, PLK2, PLK4, PLP2, PLPP1, PLPP3, PLS3, PLSCR4, PLVAP, PLXDC2, PMCH, PML, PMVK, PNMT, PNPLA3, PNRC1, POLE, POLI, POLR1G, POLR2G, POLR2H, POLR2I, POP7, POR, POU2F3, POU4F2, PPCDC, PPEF2, PPFIA4, PPIG, PPM1D, PPP1CA, PPP1R14D, PPP1R37, PPP1R3A, PPP2R3A, PPP2R5E, PPP3CB, PPP4R4, PPWD1, PRAME, PRC1, PREP, PRKACB, PRKAR1A, PRKAR2A, PRKAR2B, PRKCD, PRKCI, PRKD1, PRKD3, PRKDC, PRMT2IP, PRND, PRNP, PROCR, PROM1, PROS1, PRPF19, PRPF38B, PRPF40A, PRPF6, PRR13, PRR5, PRR5L, PRRC2B, PRRG2, PRSS2, PRSS21, PRSS3, PRSS50, PRSS8, PRUNE2, PSAT1, PSD3, PSD4, PSG3, PSMB4, PSMC2, PSMC4, PSORS1C2, PSRC1, PTCD2, PTGER1, PTGER3, PTGER4, PTGES2, PTGFR, PTGS2, PTH2R, PTHLH, PTP4A3, PTPN13, PTPN3, PTPRA, PTPRG, PTPRH, PTPRO, PUF60, PURA, PXDN, PYCARD, PYCR1, PYGB, QKI, RAB14, RAB15, RAB17, RAB1A, RAB20, RAB25, RAB31, RAB33B, RAB38, RAB3D, RABEP1, RAC2, RAC3, RACGAP1, RAD23A, RAD51AP1, RAD54B, RAD54L, RAD9A, RADX, RALY, RAP1GAP, RAP2B, RAP2C, RAPGEF4, RARRES1, RASAL1, RBCK1, RBFOX2, RBL2, RBM34, RBM38, RBPMS, RCBTB2, RCC1, RCHY1, RCN1, RCN2, RDH8, REC8, RECQL4, REEP1, REEP4, REEP5, REG1B, RELN, REM1, REN, RETREG1, RETREG2, RETSAT, REX1BD, REXO2, RFC4, RFPL3, RFTN1, RFXANK, RGCC, RGR, RGS1, RGS14, RGS16, RGS19, RGS4, RGS7, RHD, RHOA, RHOBTB1, RHOF, RHOQ, RIGI, RIOX1, RIPK4, RLN1, RMDN1, RMND5A, RNASE4, RNASEH2A, RNF114, RNF125, RNF128, RNF13, RNF144A, RNF146, RNF167, RNF19B, RNF220, RNF43, RNH1, RNPS1, ROBO1, ROCK2, ROPN1B, ROR1, ROR2, RORA, ROS1, RPIA, RPL10L, RPL36AL, RPL39L, RPL8, RPN2, RPS10, RPS12, RPS14, RPS15A, RPS4Y1, RPS6KA2, RPS6KB2, RPS7, RRAGA, RRAS, RRBP1, RRP12, RRP7A, RSAD2, RTF2, RTN1, RTN2, RTN4, RUFY3, RUNDC3B, RUNX1T1, RUNX3, RUVBL1, RXRG, RYR1, RYR3, S100A1, S100A10, S100A13, S100A14, S100A2, S100A4, S1PR1, SARAF, SBNO2, SBSPON, SCAND1, SCARA3, SCARB2, SCD, SCG5, SCGB1D2, SCGB2A1, SCGN, SCLY, SCMH1, SCML1, SCN1B, SCNN1B, SCP2, SCRIB, SCRN1, SDC1, SDC2, SDCBP, SDHA, SDHAF1, SEC11A, SEC14L5, SEC22B, SEC24B, SEC24C, SEC31A, SEC61A2, SECISBP2, SELENOP, SEMA3C, SEMA3D, SEMA4C, SEMA5A, SEPTIN10, SERGEF, SERINC1, SERINC3, SERPINB5, SERPINB9, SERPINE2, SERPING1, SESN1, SETDB1, SFMBT1, SFN, SFRP1, SFTPD, SGCE, SGCG, SGK1, SH2D2A, SH2D3A, SH3BGRL, SH3BP1, SH3BP2, SH3BP5, SHANK2, SHOX, SIGIRR, SIGLEC15, SIGLEC6, SIK3, SIKE1, SINHCAF, SIPA1L1, SIPA1L3, SKAP1, SKIC3, SKP1, SLC12A1, SLC12A7, SLC14A1, SLC16A1, SLC16A4, SLC16A7, SLC17A5, SLC1A2, SLC1A3, SLC23A2, SLC25A10, SLC25A14, SLC25A21, SLC25A22, SLC25A37, SLC25A38, SLC27A3, SLC28A3, SLC29A1, SLC2A1, SLC2A5, SLC30A3, SLC31A2, SLC34A2, SLC35E1, SLC35G2, SLC35H1, SLC37A4, SLC38A12, SLC38A6, SLC39A1, SLC39A4, SLC39A6, SLC39A8, SLC43A3, SLC44A1, SLC44A4, SLC45A2, SLC46A3, SLC4A2, SLC4A4, SLC50A1, SLC52A2, SLC5A2, SLC5A4, SLC6A6, SLC6A8, SLC7A1, SLCO1B1, SLCO2B1, SLF2, SLIT2, SLIT3, SLK, SLPI, SMAD4, SMARCA4, SMARCC1, SMARCD2, SMARCD3, SMC4, SMCO4, SMG9, SMIM14, SMPD2, SMPD3, SMPDL3A, SMYD5, SNAI2, SNAP91, SNCA, SND1, SNRPA, SNRPB, SNRPB2, SNRPF, SNTB1, SNX1, SNX3, SOCS2, SORBS2, SORCS3, SORL1, SORT1, SOX11, SOX12, SOX13, SOX17, SOX2, SOX9, SPAG11A, SPAG4, SPAG5, SPAG9, SPANXB1, SPART, SPATA2L, SPATA7, SPC25, SPDL1, SPEF1, SPINK1, SPINK2, SPINT1, SPINT2, SPOCK1, SPON1, SPP1, SPSB1, SPTBN2, SPX, SQLE, SQOR, SRD5A2, SRGN, SSBP2, SSR4, SST, SSX2IP, ST13, ST14, ST3GAL5, ST3GAL6, ST6GAL1, ST8SIA2, ST8SIA3, STAM, STAR, STARD5, STIL, STK26, STN1, STRA6, STRN, STUM, STX11, STX12, STX2, STX7, STXBP1, STXBP6, SUGP1, SULF1, SULT1C2, SUMO4, SUPT7L, SUV39H1, SV2C, SVEP1, SVIL, SYCP2, SYNC, SYNDIG1, SYNE1, SYNGR3, SYNM, SYT1, SYT13, TACC1, TACC3, TAF7, TAF9B, TARP, TAS2R14, TAS2R16, TAS2R8, TATDN2, TBC1D4, TBC1D8B, TBC1D9, TBC1D9B, TBCB, TBKBP1, TBP, TBX6, TCEAL1, TCEAL2, TCEAL4, TCEAL9, TCF21, TCF7, TCHH, TCIM, TCN1, TCP10L, TCP11, TEAD4, TEC, TECR, TEFM, TELO2, TERF2IP, TES, TESK1, TESMIN, TEX11, TEX15, TFAP2A, TFAP2C, TFCP2L1, TFE3, TFPI, TFPI2, TGFB2, TGFBR2, TGM4, THBD, THBS4, THEMIS2, THG1L, THNSL2, THRB, THSD4, THTPA, TIAL1, TIE1, TIMELESS, TIMM17B, TIMM22, TIMM44, TIMP1, TJP1, TJP3, TK1, TLE1, TLE4, TLL1, TLN1, TLR1, TLR2, TMA7, TMED5, TMEM134, TMEM140, TMEM147, TMEM161A, TMEM168, TMEM255A, TMEM43, TMEM45A, TMEM50A, TMEM59L, TMEM8B, TMOD1, TMPO, TMPRSS3, TMPRSS4, TMPRSS6, TMX4, TNFAIP2, TNFAIP6, TNFAIP8, TNFRSF13B, TNFRSF17, TNFRSF25, TNFSF10, TNFSF11, TNIP1, TNIP3, TNK2, TNMD, TNNC1, TNNI3, TNNT1, TNPO2, TOB1, TOE1, TOGARAM1, TOM1L2, TOMM34, TOP2A, TOP3A, TPBG, TPD52, TPD52L1, TPD52L2, TPI1, TPM1, TPP1, TPX2, TRAF2, TRAF3IP2, TRAF4, TRAF5, TRAIP, TRAK1, TRAK2, TRAPPC10, TRAPPC9, TRIB2, TRIM22, TRIM28, TRIM29, TRIM5, TRIM68, TRIP12, TRIP13, TRMO, TRMT1, TRMT2A, TRO, TRPC1, TSC2, TSC22D1, TSC22D3, TSHR, TSKU, TSPAN1, TSPAN13, TSPAN15, TSPAN5, TSPAN8, TSPYL1, TST, TTC12, TTC27, TTC28, TTK, TTLL12, TTLL4, TTYH1, TUB, TUBA4A, TUBA4B, TUBG2, TULP2, TUT7, TWIST1, TXLNA, TXNDC15, TXNL4A, TYW2, UAP1, UBA1, UBA52, UBAC1, UBAP1, UBAP2L, UBB, UBE2B, UBE2C, UBE2D3, UBE2O, UBL3, UBL4A, UBOX5, UBR5, UBXN7, UBXN8, UCP2, UFL1, UFM1, UFSP2, UGCG, UGGT2, UGP2, UGT2B28, UGT8, ULBP1, ULK1, ULK2, UNC5B, UNC93A, UNC93B1, UNG, UPF1, UPK1A, UPK3B, UQCRC2, UROS, USO1, USP18, USP21, USP29, USP47, UTP6, VAV2, VAX2, VCAM1, VCAN, VDR, VEGFA, VGLL1, VGLL3, VIM, VIPR2, VLDLR, VNN1, VNN2, VOPP1, VPS13A, VPS13B, VPS26C, VPS28, VPS35L, VPS37C, VPS41, VPS72, VSTM4, VSX1, VTCN1, VWA1, WASF1, WASF3, WASHC3, WBP1L, WDR19, WDR41, WDR44, WDR55, WDR62, WDR7, WFDC1, WIPF1, WIZ, WNT2B, WNT4, WNT5A, WNT7A, WRNIP1, WSB1, WSCD2, XBP1, XCR1, XK, XPA, XPC, XPNPEP3, YPEL5, ZBBX, ZBTB10, ZBTB20, ZBTB22, ZBTB38, ZC3H14, ZCCHC2, ZCCHC24, ZDHHC24, ZEB2, ZFAND1, ZFP37, ZFPL1, ZFPM2, ZFTA, ZFYVE16, ZIC1, ZIC4, ZMIZ2, ZMYM2, ZMYND8, ZNF106, ZNF155, ZNF211, ZNF214, ZNF222, ZNF223, ZNF224, ZNF226, ZNF227, ZNF23, ZNF230, ZNF250, ZNF264, ZNF273, ZNF277, ZNF280B, ZNF282, ZNF428, ZNF43, ZNF430, ZNF45, ZNF467, ZNF492, ZNF516, ZNF536, ZNF574, ZNF587B, ZNF592, ZNF654, ZNF671, ZNF672, ZNF696, ZNF750, ZNF783, ZNF85, ZNF93, ZSCAN31, ZSWIM1, ZWINT
